Paper: PMC8903576
Gene lists read by software from the paper's tables and supplementary files (Rummagene). Names were converted to human gene symbols, whatever the organism studied; row order is not kept.

Column: 11658_2022_312_MOESM1_ESM.docx-0-Table_S1_Primer_sequences_used_to_amplify_the_following_target_genes
Caption: Total RNA was isolated from **1**  Additional file 1: Figure S1. TPA and Ion induce autophagy and apoptosis in T-ALL cells, as represented by AO staining images. Figure S2. Overexpression of PADI2 in Jurkat T cells. Figure S3. LC3B or p62 mRNA expression in Tet-On-PADI2 Jurkat T cells. Figure S4. ATF4, uXBP1 and sXBP1 mRNA expression and ROS production in Tet-On-PADI2 Jurkat T cells. Figure S5. Atg12 and Atg5 protein levels in shAtg12- and shAtg5-Tet-On-PADI2 cells, as well as cell viability. Figure S6. Atg12 protein levels in Tet-On-PADI2 Jurkat T cells, as well as cell viability. Figure S7. PADI2 overexpression results in the activation of T helper 17-like T cells and the production of pro-inflammatory cytokines. Figure S8. IL-6 protein level in shIL-6-Tet-On-PADI2 cells. Figure S9. BECN1 protein levels in Tet-On-PADI2 Jurkat T cells, as well as cell viability. Figure S10. PADI2 protein levels in Tet-On-PADI2 Jurkat T cells, as well as cell viability. Table S1. Primer sequences used to amplify the following target genes
Genes (16): IL22 GATA3 STAT3 IL2 TBX21 PADI2 IL17A IL10 ATF4 IL4 FOXP3 IL13 IL17F MAP1LC3B IFNA1 IL6
